Paper: PMC3864119
Gene lists read by software from the paper's tables and supplementary files (Rummagene). Names were converted to human gene symbols, whatever the organism studied; row order is not kept.

Column: v1.xml-Table_1-Gene
Genes (106): NDUFV1, LRRC59, RPS10, DERL1, HSPD1, SQSTM1, IGF2BP1, SLC25A6, IMMT, RPS24, GABRR1, SERPINB5, EEF1A1, CALML5, YWHAZ, PPIA, COPA, HSP90AB1, SLC25A3, CALR, GSTP1, DNAJA1, NDUFV2, SKP1, LGALS7, CCT4, PABPC4, HSPA6, MYO6, CANX, GAPDH, S100A8, BAG6, KCTD2, MYH9, LMAN1, SERPINB4, ALDOA, DNAJB11, H2AZ2, P4HA1, SEC16A, S100A7, VDAC1, RPN2, ACTB, HECTD3, ATAD3A, ATP5F1A, RAD23B, SFN, EIF4B, HACD3, HSPA5, EEF2, UBR5, HSPA8, FARSA, HSPB1, TUBB3, GDI1, C1QBP, UGGT1, FABP5, HUWE1, PSMD2, S100A9, DDOST, SEC13, SUN2, TCP1, SLC25A5, PKM, ATP5F1B, TUBA1A, UBB, ANXA2, YWHAB, CSE1L, RPN1, DBT, DDX20, SLC25A4, PDIA6, H4C1, ACTA1, GANAB, VCP, P4HB, HSP90B1, MYH10, NDUFS1, NOMO1, COPE, RPL14, ACTBL2, SERPINB3, HSPA1A, AHNAK, BAG2, TUBB2A, HYOU1, DNAJA2, TUBB, HSPH1, ENO1
